Paper: PMC6699738
Source: Rummagene, which extracts columns of genes from supplementary tables. Genes are given as human symbols even where the study used another organism, and not in the table's order.

Column: 41586_2019_1231_MOESM3_ESM.xlsx-Supplementary_Table_4-Supplementary_Tabe_4_Most_significant_single-variant_associations_from_exome_sequence_analysis
Caption: Study participants (**Supplementary Table 1**)  This file contains Supplementary Tables 1, 4, 5-7, 9 and 18
Genes (50): ABCB11, ANGPTL6, ANKS3, ARHGEF7, BICD1, DGKK, DHRS13, DHX9, DPH7, FLCN, HLCS, HNF1A, HYAL2, IGFBPL1, ING3, KDM7A, LRRTM3, MAGEB5, MAGEE2, MAP3K15, MBD3, MC4R, MEST, MGAT4C, MIEF1, NT5DC1, NUMA1, OR2M4, PAM, PCBP1, PDF, PDX1, PPP3CA, PRSS54, PTPRC, RHBDD2, RUVBL2, RXRG, SHFL, SLC16A2, SLC30A8, SLC48A1, SOCS2, STAT4, TCEA1, TDRD5, TMEM161B, TMEM216, TRDN, UBE2NL

Column: 41586_2019_1231_MOESM3_ESM.xlsx-Supplementary_Table_5-Supplementary_Table_5_Evaluation_of_association_signals_in_CHARGE
Caption: Study participants (**Supplementary Table 1**)  This file contains Supplementary Tables 1, 4, 5-7, 9 and 18
Genes (66): ABCB11, ANGPTL6, ANKS3, ARHGEF7, BICD1, CFAP263, COG8, COL10A1, CPSF7, DGKK, DHRS13, DHX9, DNAAF8, DPH7, FLCN, FLOT2, HDAC7, HLCS, HNF1A, HYAL2, IGFBPL1, IL18BP, ING3, KDM7A, LHB, LRRTM3, MAGEB5, MAGEE2, MAP3K15, MBD3, MC4R, MEST, MGAT4C, MIEF1, MPRIP, NT5DC1, NUMA1, OR2M4, PAM, PCBP1, PDF, PDHA1, PDX1, PHF12, PNPLA7, PPP3CA, PRSS54, PTPRC, RAPGEF3, RHBDD2, RUVBL2, RXRG, SHFL, SIM2, SLC16A2, SLC30A8, SLC48A1, SOCS2, STAT4, TCEA1, TDRD5, TMEM161B, TMEM216, TRDN, UBE2NL, VPS4A

Column: 41586_2019_1231_MOESM3_ESM.xlsx-Supplementary_Table_6-Supplementary_Table_6_Evaluation_of_association_signals_in_GHS
Caption: Study participants (**Supplementary Table 1**)  This file contains Supplementary Tables 1, 4, 5-7, 9 and 18
Genes (43): ABCB11, ANGPTL6, ANKS3, ARHGEF7, BICD1, DHRS13, DHX9, DPH7, FLCN, HLCS, HNF1A, HYAL2, IGFBPL1, ING3, KDM7A, LRRTM3, MBD3, MC4R, MEST, MGAT4C, MIEF1, NT5DC1, NUMA1, OR2M4, PAM, PCBP1, PDF, PDX1, PPP3CA, PRSS54, PTPRC, RHBDD2, RUVBL2, RXRG, SHFL, SLC30A8, SLC48A1, STAT4, TCEA1, TDRD5, TMEM161B, TMEM216, TRDN

Column: 41586_2019_1231_MOESM3_ESM.xlsx-Supplementary_Table_7-Supplementary_Table_7_Meta-analysis_and_evaluation_of_association_signal_concordance_in_CHARGE_and_GHS
Caption: Study participants (**Supplementary Table 1**)  This file contains Supplementary Tables 1, 4, 5-7, 9 and 18
Genes (49): ABCB11, ANGPTL6, ANKS3, ARHGEF7, BICD1, DGKK, DHRS13, DHX9, DPH7, FLCN, HLCS, HNF1A, HYAL2, IGFBPL1, ING3, KDM7A, LRRTM3, MAGEB5, MAGEE2, MAP3K15, MBD3, MC4R, MEST, MGAT4C, MIEF1, NT5DC1, NUMA1, OR2M4, PAM, PDF, PDX1, PPP3CA, PRSS54, PTPRC, RHBDD2, RUVBL2, RXRG, SHFL, SLC16A2, SLC30A8, SLC48A1, SOCS2, STAT4, TCEA1, TDRD5, TMEM161B, TMEM216, TRDN, UBE2NL

Column: 41586_2019_1231_MOESM3_ESM.xlsx-Supplementary_Table_9-Supplementary_Table_9_Genes_included_in_gene_set_analysis
Caption: Study participants (**Supplementary Table 1**)  This file contains Supplementary Tables 1, 4, 5-7, 9 and 18
Genes (11): BLK, CEL, GCK, HNF1A, HNF1B, HNF4A, INS, KLF11, NEUROD1, PAX4, PDX1

Column: 41586_2019_1231_MOESM3_ESM.xlsx-Supplementary_Table_9-Unnamed_1
Caption: Study participants (**Supplementary Table 1**)  This file contains Supplementary Tables 1, 4, 5-7, 9 and 18
Genes (8): ABCC8, DPP4, GLP1R, IGF1R, INSR, KCNJ11, PPARG, SLC5A2

Column: 41586_2019_1231_MOESM3_ESM.xlsx-Supplementary_Table_9-Unnamed_2
Caption: Study participants (**Supplementary Table 1**)  This file contains Supplementary Tables 1, 4, 5-7, 9 and 18
Genes (11): ANKH, GCKR, HNF1A, HNF4A, KCNJ11, PAM, POC5, RREB1, SLC30A8, TM6SF2, WSCD2

Column: 41586_2019_1231_MOESM3_ESM.xlsx-Supplementary_Table_9-Unnamed_3
Caption: Study participants (**Supplementary Table 1**)  This file contains Supplementary Tables 1, 4, 5-7, 9 and 18
Genes (30): AKT2, AR, ASIP, CDKAL1, CTF1, CYB5R4, FEM1B, FOXM1, GADD45GIP1, GCK, HMGA1, HNF1A, HTR2C, INS, IRS1, IRS2, LEP, LEPR, MADD, MAFA, NOS3, PBX1, PDX1, PPARD, PPP1R3A, PPP1R3C, PRKCI, SLC2A2, SLC2A4, SNAP25

Column: 41586_2019_1231_MOESM3_ESM.xlsx-Supplementary_Table_9-Unnamed_4
Caption: Study participants (**Supplementary Table 1**)  This file contains Supplementary Tables 1, 4, 5-7, 9 and 18
Genes (71): ABCC8, AGER, AKT2, APOB, AR, ASIP, B2M, BMAL1, CASP1, CASP3, CASP4, CD38, CD4, CD80, CD86, CDK4, CDKAL1, CIITA, CLOCK, CTF1, CTNNA2, CYB5R4, E2F1, FAS, FEM1B, FOXM1, GAD2, GADD45GIP1, GCK, GLIS3, HK2, HLA-DQB1, HMGA1, HNF1A, HTR2C, ICAM1, IFNG, IFNGR2, IL1R1, IL4, INS, IRAK3, IRS1, IRS2, ITGA1, LDLR, LEP, LEPR, MADD, MAFA, NEUROD1, NOS3, PARP1, PBX1, PDX1, PPARD, PPP1R3A, PPP1R3C, PRF1, PRKCI, PRKDC, PTPRN2, RAG1, SELL, SENP1, SLC2A2, SLC2A4, SNAP25, STAT4, TLR2, TNFSF4

Column: 41586_2019_1231_MOESM3_ESM.xlsx-Supplementary_Table_9-Unnamed_5
Caption: Study participants (**Supplementary Table 1**)  This file contains Supplementary Tables 1, 4, 5-7, 9 and 18
Genes (326): ABCC8, ABCG2, ACADVL, ADCYAP1R1, ADGRF5, ADIPOQ, ADIPOR1, ADIPOR2, ADRA1B, AFMID, AGAP2, AHNAK, AKAP5, AKT1, AKT2, AKT3, ALB, ALDH1B1, ALX3, ANK2, AP4E1, APOB, APOC4, APOE, APPL1, AQP1, AR, ARFGEF3, ASIP, ATG12, ATM, ATP1A4, BAD, BAIAP2L1, BBS5, BECN2, BLVRA, BMAL1, BSCL2, C1QTNF1, CACNA1C, CACNA1D, CACNA1E, CADPS, CADPS2, CARTPT, CCAR2, CCDC80, CD38, CDH1, CDKAL1, CDKN1A, CDKN1B, CEACAM1, CEBPA, CELF4, CEP19, CHGB, CHRM3, CISD2, CLEC16A, CLOCK, COL14A1, COL1A1, COL4A5, COL5A3, COMMD9, CPE, CRAT, CREBBP, CRH, CRTC1, CRY1, CRY2, CSF2, CSPG4, CTDSPL, CXCL14, CYB5R4, CYP19A1, CYP7B1, DDIT3, DEPDC5, DGCR2, DPM2, E2F1, EIF2AK3, ELMOD2, ENHO, ERO1A, ERO1B, ESR1, EXTL3, FAM3B, FARSA, FBXO16, FBXO31, FEM1B, FFAR2, FFAR3, FFAR4, FGF21, FGL1, FKBP1B, FOSL2, FOXA1, FOXM1, FOXO1, FOXO3, FOXO4, FSTL1, FZD3, GADD45GIP1, GCK, GCKR, GEM, GGPS1, GHR, GHRHR, GIPR, GLB1L2, GLIS3, GLP1R, GNAS, GOLGA3, GPBAR1, GPER1, GPR26, GPX3, GUCY2C, GYS2, HDC, HERPUD1, HINT2, HIPK3, HMGA1, HMGN3, HNF4A, HTR2C, HUWE1, IDE, IFT88, IGF1R, IGFBP4, IL10RB, IL1R1, IL3, IL6, IL6R, ILDR2, INS, INSL5, INSR, INSRR, IP6K1, IRAK3, IRS1, IRS2, IRS4, ITPR1, KCNJ11, KIF5B, KIFAP3, KMT2B, LAMA5, LCMT1, LDLR, LEP, LEPR, LIN28A, LIN28B, LIPE, LPIN1, LRP5, MADD, MAFA, MAPKBP1, MC4R, MED13, MET, MGAT4A, MTMR3, MYF5, MYT1, NAMPT, NBR1, NCOA3, NCOA5, NEUROG3, NNT, NOCT, NPY1R, NPY5R, NR1H4, NR2F2, NRXN1, NSD3, NTRK2, OMA1, ONECUT1, OPA1, OSMR, P2RY14, PAM, PAX6, PBX1, PCBD1, PCSK1, PCSK2, PDPK1, PDX1, PEDS1, PFKM, PIK3C2G, PIK3CA, PIK3CB, PIKFYVE, PKD2L2, PKN3, PLA2G4A, PLIN1, PLSCR1, PLSCR3, POMC, PPARD, PPARG, PPARGC1A, PPM1A, PPM1D, PPP1R3A, PPP1R3C, PRDM14, PRDX3, PRKAA2, PRKAB1, PRKAB2, PRKACA, PRKCD, PRKCI, PRLH, PRLR, PTEN, PTF1A, PTPN1, PTPRN, PTPRN2, PYCR1, PYY, RAPGEF3, RARRES2, RASGRF1, RBM4, RBM4B, RBPJL, REG3A, RETN, RFX6, RGS10, RGS7, RICTOR, RIMS2, RNF213, RPH3AL, RPS6, RPS6KA3, RPS6KB1, SBDS, SCN2B, SCRIB, SEC61A1, SELENOT, SENP1, SERP1, SERPINE1, SERTAD1, SESN2, SESN3, SGMS1, SH2B1, SHH, SIDT2, SIK2, SIRPA, SIRT1, SLC17A5, SLC19A2, SLC20A2, SLC2A2, SLC2A4, SLC30A8, SLC6A2, SLFN12L, SLX4, SNCB, SOCS2, SOX4, SQSTM1, SSTR5, STARD13, STAT3, STAT5A, STAT5B, STEAP4, STK11, STX4, STXBP3, TBC1D4, TBL1XR1, TCF7L2, TERF2IP, TGM2, THRA, TMEM163, TP53INP1, TRIB1, TSC1, TULP3, TYK2, UCP2, UNC13A, VIPR1, VPS4A, WFS1, WRN, YME1L1, ZEB1

Column: 41586_2019_1231_MOESM3_ESM.xlsx-Supplementary_Table_9-Unnamed_6
Caption: Study participants (**Supplementary Table 1**)  This file contains Supplementary Tables 1, 4, 5-7, 9 and 18
Genes (236): ABCC9, ABHD17A, ABHD5, ACOT11, ACOT13, ACTB, ADIPOR2, ADRA2A, AFAP1L2, AGO2, AGPAT2, AGRP, AHNAK, AHSG, AKAP5, AKT1, ALOX15, ANGPTL2, APOE, APPL2, ARHGAP24, ARHGEF15, ASIP, ATF2, ATF3, ATF4, BCAT2, BMP10, BRD2, C1QTNF5, CACNA1B, CAMKK2, CBL, CCL26, CDC20, CERS6, CES1, CHRM3, CIDEC, CNOT3, COL1A1, COX4I2, CRBN, CREB5, CREBBP, CRISPLD2, CSMD1, CXCL14, CXCR2, CYP17A1, CYP27A1, DACT3, DAGLA, DEPDC5, DGAT1, DOK1, DPP4, DSPP, ELOVL6, EMC10, EPM2A, EPM2AIP1, F2RL1, FABP4, FABP5, FADS1, FFAR1, FFAR2, FFAR3, FGF23, FOXA2, FOXO1, FOXO6, FSTL3, FTO, G0S2, GAB1, GAST, GATM, GCG, GCGR, GDF3, GHRL, GNAO1, GNAS, GPAT3, GPR21, GPRC5B, GRB10, GRB14, GSK3A, GSK3B, HBS1L, HMOX1, HSD11B1, IAPP, IL10RB, INPP5K, INSR, IRX3, ITPRID2, KCNB1, KCNJ11, KL, KLB, KLF15, LAMA5, LAMP2, LAPTM4A, LDLR, LEP, LEPR, LGALS12, LRP1, LRP6, LRRC15, LRRN3, LYZ, MACROD2, MAPK13, MAPK8, MAPK9, MARK2, MARK3, MBD5, MBOAT4, MEMO1, MGLL, MOGAT1, MOGAT2, MPC1, MPZL3, MSTN, MYF5, MYH10, NAA40, NCOA3, NEUROG3, NFIL3, NLN, NOS2, NOS3, NOTCH3, NSUN2, NUAK1, OPRM1, PACSIN2, PASK, PCSK2, PDK4, PDPK1, PDX1, PELI1, PGR, PIK3R1, PKD2L2, PKN3, PLA2G1B, PLIN5, PMCH, PNMT, PNPLA2, POPDC1, PPARA, PPARG, PPARGC1A, PPM1L, PPP1R3B, PRKAR2B, PRKCD, PRPF18, PTEN, PTPN1, PTPN11, RAPGEF3, RAPSN, RCAN2, RETN, RETNLB, RICTOR, RMI1, RNF10, ROCK2, RPL13A, RPTOR, SCD, SCN3A, SCN4A, SCUBE3, SDC3, SERTAD2, SGMS2, SIK1, SIK3, SLC13A5, SLC16A1, SLC25A4, SLC27A5, SLC29A1, SLC5A1, SLC5A2, SLITRK1, SNAP25, SOCS3, SOCS7, SORBS1, SPICE1, SPINK14, SPOP, SPP1, SPRR1B, SRA1, SST, SSTR4, SSTR5, ST3GAL5, STK11, STRA6, TCF7L2, TGFB1, TGFB1I1, TLR2, TLR4, TMEM106B, TRIM29, TSC2, TUFT1, TXNIP, UCN3, UCP2, UCP3, USH1C, VPS4A, VSIG4, WDR13, ZBTB20

Column: 41586_2019_1231_MOESM3_ESM.xlsx-Supplementary_Table_9-Unnamed_7
Caption: Study participants (**Supplementary Table 1**)  This file contains Supplementary Tables 1, 4, 5-7, 9 and 18
Genes (364): ABCA7, ABCC8, ACACA, ACTB, ADAR, ADGRF5, ADIPOQ, ADIPOR1, ADIPOR2, ADORA2B, ADRA1B, AFMID, AGAP2, AGER, AGPAT2, AGPAT4, AKT1, AKT2, AKT3, ALDH1B1, ALMS1, ALX3, ANGPTL6, ANK2, ANKIB1, AP3S1, APOB, APOC3, APOE, APPL1, AR, ARFGEF3, ARX, ASIP, ASPA, ATP5MC2, ATP5MG, AVPI1, BACH1, BAD, BAIAP2L1, BBS12, BBS4, BBS5, BDNF, BECN2, BHLHE40, BLVRA, BMAL1, BMP4, BSCL2, BSX, BTG2, BZW2, C1QTNF5, CACNA1C, CACNA1E, CARMIL2, CASP4, CAV1, CCDC120, CCDC3, CCDC80, CDC20, CDC34, CDK4, CDKAL1, CDKN1B, CEBPA, CEBPB, CENPE, CEP19, CINP, CLEC16A, CLOCK, CNBD1, COL18A1, COL1A1, COL5A3, CORT, COX7C, CPE, CPT1C, CRAT, CREBBP, CRH, CRTC1, CSF2, CTF1, CTHRC1, CTSB, CTSS, CTSV, CXCR3, CYB561A3, CYB5R4, CYP17A1, CYP19A1, DAAM1, DDR2, DHX30, DNAJB7, DNAJC19, DNAJC3, DNAJC5G, DNASE1L2, DYNLRB2, EFNA5, EIF2AK3, ELAPOR1, ENHO, ERO1B, ESR1, ESR2, EVL, FANCL, FASN, FBF1, FFAR1, FFAR4, FGF21, FGL1, FOXA1, FOXA2, FOXO1, FOXO3, FOXO4, FTO, FUS, GAD2, GCG, GCK, GCKR, GDF15, GHR, GHRHR, GIMAP6, GIPR, GLIS3, GLO1, GLP1R, GNA11, GNAS, GOLGA3, GPER1, GPI, GPR12, GPR26, GPR39, GPRC6A, GRHL3, GSK3B, H1-10, HERPUD1, HLA-DQB1, HMGN3, HNF1A, HPRT1, HRH3, HSF2BP, HTR2C, HUWE1, ICAM1, IDE, IGF1R, IGFBP3, IL2RG, IL3, IL4, IL6, ILDR2, INS, INSL5, INSR, INSRR, IRS1, IRS2, IRS4, ITGA1, ITGB2, ITGB3, IVD, KBTBD2, KCNH3, KCNJ11, KDM3A, KIF1B, KIF5B, KISS1R, KIT, KMT2B, KNTC1, LBP, LDLR, LEP, LEPR, LIPE, LOXL1, LPIN1, MACROD2, MADD, MAFA, MAPKAPK2, MC4R, MCAT, MCU, MED11, MET, MFAP2, MGAT4A, MGAT4B, MGAT5B, MGMT, MLXIPL, MOGAT1, MPG, MTSS2, MYD88, NAA40, NAGK, NCEH1, NCOA3, NCOA5, NCOR2, NEUROD1, NEUROG3, NFE2L2, NKX2-2, NKX6-1, NMU, NOCT, NOL8, NOS1, NOS3, NPBWR1, NPY1R, NPY5R, NR1I3, NRCAM, NRSN1, NUAK2, OCA2, ONECUT1, OPA1, OSMR, P2RY13, PARG, PAX6, PBX1, PCK1, PDCD1LG2, PDPK1, PDX1, PFKM, PIK3C2G, PIK3CB, PLAAT3, PLSCR3, POMC, PPARG, PPARGC1A, PPM1L, PPP6C, PRADC1, PRDX3, PRF1, PRKAA2, PRKAB1, PRKAB2, PRKACA, PRKCI, PRKDC, PRLH, PRLHR, PRLR, PRPF31, PTEN, PTPN1, PTPN11, PTTG1, RAG1, RAG2, RAPGEF3, RARRES2, RBM4, RBM4B, RCC2, RGS10, RICTOR, RILPL1, RIMS2, RIN3, RNF183, RNF213, ROCK1, RPH3AL, RPS6KA3, RPS6KB1, RXFP4, SCTR, SEC61A1, SELENOT, SENP1, SERPINE1, SESN2, SGMS1, SH2B1, SIDT2, SIK2, SIM1, SIRPA, SIRT3, SIRT6, SLC27A5, SLC2A2, SLC2A4, SLC30A8, SLC9B2, SLX4, SMC6, SNAP25, SOCS2, SPOP, SPTSSB, SQSTM1, SSTR5, STAT3, STAT5A, STAT5B, STEAP3, STEAP4, STK11, STXBP3, STXBP5L, SYK, TARDBP, TBX19, TCF7L2, TERF2IP, TGM2, THRA, TLR3, TLR5, TMEM163, TNFAIP1, TNFRSF1A, TNFRSF1B, TP53, TP53INP1, TRARG1, TRH, TRHR, TRIM37, TSC2, TSG101, TSPAN18, USP47, VTCN1, VWA8, WDR36, WDTC1, WFS1, WRN, ZGPAT

Column: 41586_2019_1231_MOESM3_ESM.xlsx-Supplementary_Table_9-Unnamed_8
Caption: Study participants (**Supplementary Table 1**)  This file contains Supplementary Tables 1, 4, 5-7, 9 and 18
Genes (479): ABCC8, ABCC9, ABCG1, ABHD5, ACACB, ACADL, ACADM, ACADS, ACADVL, ACAP1, ACER1, ACOT11, ACSL5, ACSS1, ACTB, ADAD1, ADAMTS19, ADCY3, ADCYAP1, ADIPOQ, ADRA2A, ADRB2, AGL, AGO2, AGPAT1, AKAP9, AKT2, ALG2, AP1M2, AP4E1, APOA2, APOE, AQP7, AQP9, ARRDC3, ARX, ASIP, ASXL1, ATE1, ATF3, ATF4, ATP5MK, ATP8A2, ATR, ATRIP, ATXN2, AVP, AVPR2, BAG3, BAZ1B, BCAT2, BHLHE40, BMAL1, BRAF, BRD2, BRPF3, BSCL2, BZW2, C16orf89, C1QA, C1QTNF5, C3, CA5A, CA5B, CABP1, CACNA1B, CACNA2D3, CALHM1, CAMK1, CAND2, CAPN10, CAST, CAV1, CBX6, CCDC57, CD300E, CD36, CDC20, CDK5RAP1, CDKAL1, CDO1, CEBPA, CEBPB, CES1, CHN1, CHRM3, CIDEC, CLCN3, CLOCK, CLPP, CNOT3, COL1A1, COL1A2, CORO6, CPE, CPT1A, CRBN, CRTC2, CXCL14, CXCL9, CXCR2, CYB561, CYBC1, CYP27B1, DBH, DBN1, DECR1, DERL2, DGAT1, DGAT2, DNAJA4, DNAJB9, DNAJC8, DUSP4, E2F1, EDN2, EIF2B5, EIF2S1, EIF4EBP1, ELMO1, ELMOD1, EMC10, ENC1, ENTPD5, EPB41L4A, EPGN, EPM2A, EPM2AIP1, ERCC1, ERCC6, ESR2, EXOC4, FABP3, FABP4, FABP5, FAH, FASN, FBF1, FGF21, FGF23, FGFR2, FMO5, FOLR1, FOSL2, FOXA1, FOXA2, FOXI2, FOXO1, FOXO6, G6PC1, G6PC2, GAB1, GALNT18, GATM, GBE1, GC, GCGR, GCK, GGA1, GGA2, GGA3, GHR, GHRHR, GHRL, GHSR, GIMAP6, GK, GLMP, GLUL, GMDS, GNAO1, GNAS, GNMT, GPAT3, GPC3, GPD2, GPR68, GRB10, GRB7, GSK3A, GSK3B, GYS2, H6PD, HADH, HADHA, HADHB, HDAC3, HELLS, HELZ2, HIBADH, HIF1A, HIF1AN, HLTF, HMGB1, HMGCL, HMGCR, HOOK3, HPSE2, HSD11B1, HSD17B1, HSF2, HSF2BP, HTR2C, HYAL3, IFT88, IGF1, IGFBP3, IGFBP4, IGFBP5, IKBKE, IKBKG, IL18RAP, INHBA, INPP5K, INSR, IPO11, IQCE, IRF8, IRS1, IRS4, ISCA1, ITCH, ITGA8, ITPR2, ITPR3, ITPRID2, IZUMO1R, JAK1, JUND, JUP, KBTBD2, KCNB1, KCNJ11, KIF1B, KL, KLB, KLF15, KLF9, LAMP2, LCAT, LCLAT1, LDLR, LEP, LEPR, LIPN, LMNA, LPCAT3, LPIN2, LRP1, LRP6, LYZ, MACIR, MAG, MAGEL2, MAP3K1, MAPK13, MAPK14, MAPK8, MAPK8IP1, MAPK8IP2, MAPK9, MARK2, MARK3, MARK4, MBD5, MBOAT4, MC2R, MED11, MEN1, METTL16, MGAT2, MIER1, MPC1, MRPL51, MRPS25, MSTN, MTF1, MTOR, MYO5B, MYO7B, NACAD, NAMPT, NCALD, NCOA1, NCOA3, NEK11, NEMF, NEURL2, NEUROG3, NFE2L1, NFE2L2, NMUR2, NOS3, NOTCH3, NPC1L1, NPM3, NPY2R, NQO1, NR1D1, NR1D2, NR1H4, NR2C2, NR2F2, NRN1L, NRXN1, NSD3, NSUN2, NUAK1, OCSTAMP, ONECUT1, OSM, OXCT1, PANK1, PANK2, PARVB, PATL1, PCK1, PCSK1, PCSK2, PDK4, PDPK1, PDX1, PDYN, PGAM5, PGR, PHIP, PIK3R1, PIK3R2, PITPNA, PKD1, PLAC9, PLD3, PMCH, PNPLA2, POLG, POMGNT1, POU3F3, PPARA, PPARD, PPARGC1A, PPARGC1B, PPM1A, PPP1R15B, PPP1R35, PPP1R3B, PPP3CA, PPP5C, PRKAA2, PRKAB2, PRKCI, PRLR, PROKR1, PRPF6, PTEN, PTF1A, PTHLH, PTP4A3, PTPN1, PTPN11, PTPN2, RAD21L1, RAPGEF3, RCC2, REPIN1, RETN, REXO2, RGS5, RICTOR, RIMS2, RIN3, RINT1, RLN3, RMI1, RNF10, RNF183, RNF213, RPS6KB1, RPTOR, RRAGA, RRM2B, RUNX3, SAMD4A, SCD, SCG5, SCUBE3, SEC23B, SENP2, SERTAD2, SETD5, SGF29, SGTA, SH3TC2, SIK1, SIK3, SIRT1, SIRT6, SLC12A1, SLC13A5, SLC17A6, SLC20A2, SLC22A5, SLC24A5, SLC25A13, SLC37A4, SLC43A2, SLC46A1, SLC52A3, SLC5A1, SLC5A2, SLC8B1, SLX4IP, SMARCB1, SMS, SNRPN, SNX15, SNX22, SOCS7, SOD2, SORBS2, SOX17, SPNS2, SPP1, SPTB, SPTSSA, SPTSSB, SQSTM1, SRP9, SRSF3, SSTR5, ST3GAL5, STK36, STRN3, STX18, STX19, SUCO, SVEP1, SYTL4, TBC1D1, TBC1D4, TBX19, TBX22, TCF7L2, TFAP4, TMEM79, TMT1B, TNF, TNKS, TP53, TRAF3, TRAP1, TRIP10, TSC2, TTC28, TTLL6, TULP3, TWIST2, TXNIP, UBLCP1, UBR1, UCP2, UCP3, UMOD, USH1C, VCPKMT, VEGFB, VEZT, VGF, VIPR1, VSIG4, VTI1A, WDR13, WFS1, WHRN, WWOX, XPA, YDJC, ZBTB20, ZMPSTE24, ZNF219

Column: 41586_2019_1231_MOESM3_ESM.xlsx-Supplementary_Table_9-Unnamed_9
Caption: Study participants (**Supplementary Table 1**)  This file contains Supplementary Tables 1, 4, 5-7, 9 and 18
Genes (180): ADIPOQ, ADIPOR1, ADIPOR2, ADRA1B, AGAP2, AGPAT2, AKT2, AKT3, ALDH1B1, ALMS1, ALX3, ANGPTL6, ANK2, ANKRD26, APOC3, APOE, APPL1, AR, ARFGEF3, ASIP, ATM, BAIAP2L1, BDNF, BECN2, BLVRA, BSCL2, C1QTNF1, CAV1, CCAR2, CD38, CDKN1A, CDKN1B, CEACAM1, CEBPA, CEL, CEP19, CIDEC, CLOCK, COL1A1, COL5A3, CORT, CPE, CPT1C, CRAT, CREBBP, CRH, CSPG4, CTF1, CTHRC1, CYP19A1, DBH, DDIT3, ENHO, ESR1, ESR2, FABP4, FFAR4, FITM2, FOSL2, FOXO1, FTO, GCK, GCKR, GHRHR, GNAS, GPAM, GRM8, GSK3B, GYS2, HADHA, HMGA1, HRH3, HTR2C, IL1R1, IL6R, INS, INSR, IRS1, IRS2, IRS4, KBTBD2, KDM3A, KMT2B, LCMT1, LDLR, LEP, LEPR, LIN28A, LIN28B, LIPA, LIPE, LMNA, LNPEP, LPIN1, LRP5, LRP6, MFAP2, MGAT4A, MLXIPL, MOGAT1, MSTN, MYF5, NCOA3, NCOA5, NCOR2, NFE2L2, NOS1, NOS3, NQO1, NR2F2, OSMR, PCSK1, PDE3B, PDPK1, PIK3C2G, PIK3CA, PIK3CB, PIKFYVE, PLAAT3, PLIN5, PLSCR3, PNLIP, POMC, PPARA, PPARG, PPARGC1A, PPARGC1B, PPP1R3A, PPP1R3C, PRDM16, PRDX3, PREX2, PRKAA2, PRKAB2, PRKCI, PRLH, PRLHR, PRLR, PTEN, RAPGEF3, RETN, RICTOR, ROCK1, RPS6KA3, SENP1, SERPINA12, SESN2, SESN3, SH2B1, SIK2, SIM1, SIRT3, SLC2A4, SLC2A9, SLC6A19, SLC6A6, SLC7A5, SNAP25, SOCS2, SQSTM1, STAT3, STAT5A, STAT5B, STEAP4, STK11, STX4, STXBP3, TBC1D4, TBL1XR1, TERF2IP, THRA, TLR5, TMEM163, TP53INP1, TRARG1, TRIB1, TSC1, WDTC1, WRN, ZEB1

Column: 41586_2019_1231_MOESM3_ESM.xlsx-Supplementary_Table_9-Unnamed_10
Caption: Study participants (**Supplementary Table 1**)  This file contains Supplementary Tables 1, 4, 5-7, 9 and 18
Genes (177): ABCC9, AGAP2, AGTR2, AHSG, AKAP5, AKT1, ANGPTL2, APOE, APPL2, ARRDC3, ATF2, ATF3, ATF4, ATF6, BBS12, BCAT2, BMAL1, C1QTNF5, CACNA1D, CADPS, CADPS2, CBL, CCDC3, CEBPB, CES1, CHRM3, CIDEB, CIDEC, CISD2, CLOCK, CLTRN, CNOT3, CNR1, COL1A1, CRBN, CREB5, CREBBP, CRHR2, CRTC2, CRTC3, CRY1, CRY2, CXCL14, CYB5R4, DEGS1, DGAT1, DOK1, E2F1, ELOVL6, EPM2A, ESR2, FABP3, FABP4, FABP5, FFAR1, FOXA2, FOXO6, FSTL3, G0S2, GAB1, GCG, GCGR, GHR, GNAS, GPR21, GPR68, GPRC6A, GRB10, GRB14, GSK3A, HIF1AN, HINT2, HMGA1, HMOX1, IGF1R, IKBKE, IL10, INPP5K, INS, INSR, IP6K1, IRS2, IRX3, ITPRID2, KBTBD2, KCNA3, KCNJ11, KL, KLB, LCLAT1, LEP, LEPR, LGALS12, LRP6, LYZ, MAF1, MAPK13, MAPK8, MAPK8IP1, MAPK9, MARK2, MARK4, MBD5, MEMO1, MGLL, MPC1, MSTN, MYD88, MYF5, NCOA3, NCOR1, NCOR2, NEUROG3, NLN, NOCT, NOS2, NUAK1, OMA1, PASK, PBX1, PDE10A, PDPK1, PDX1, PHIP, PIK3R1, PIK3R2, PIP4K2B, PLA2G1B, PLEKHA1, PLEKHA2, PLIN5, PNPLA2, PPARA, PPARG, PPARGC1A, PRKAB1, PRKCD, PRKCQ, PTEN, PTPN1, PTPN11, PTPN2, RAPGEF3, RCAN2, REPIN1, RPS6, RPS6KB1, SAMD4A, SCD, SERTAD2, SGMS1, SGMS2, SIK1, SIRT1, SIRT6, SLC13A5, SLC16A1, SLC19A2, SOCS3, SOCS7, SORBS1, SPP1, SRA1, SRSF3, SSTR5, ST3GAL5, STRA6, TFAM, TGM2, THRA, TLR2, TSC2, TXNIP, UCP3, VIPR1, VIPR2, ZBTB20

Column: 41586_2019_1231_MOESM3_ESM.xlsx-Supplementary_Table_9-Unnamed_11
Caption: Study participants (**Supplementary Table 1**)  This file contains Supplementary Tables 1, 4, 5-7, 9 and 18
Genes (132): ABCC8, ACE, ADIPOQ, AFMID, AKAP5, AKT1, AKT2, ALB, ALDH1B1, ALX3, ANK2, ANXA7, BAD, BMAL1, CACNA1C, CACNA1D, CACNA1E, CADPS, CADPS2, CARTPT, CDH1, CDKAL1, CEBPB, CHGB, CHRM3, CISD2, CLEC16A, CLOCK, COL1A1, COL5A3, CYB5R4, E2F1, EIF2S1, ERO1B, ESR2, EXTL3, FAM3B, FEM1B, FFAR1, FKBP1B, FOXA1, FOXO1, FOXO3, FOXO4, GADD45GIP1, GAL, GCK, GEM, GHR, GJD2, GLIS3, GLUD1, GPD2, GPER1, GPR68, HINT2, HIPK3, HMGA1, HPRT1, IL6, IL6R, INS, INSR, IRS1, ITPR1, KCNJ11, KIF5B, KL, KMT2B, LEP, LEPR, LPIN1, LRP5, MADD, MAFA, MAPK8, MET, MYT1, NAMPT, NKX2-2, NKX6-1, NNT, NR2F2, OPA1, P2RY14, PASK, PBX1, PCSK2, PDPK1, PDX1, PFKM, PRKAA2, PRKACA, PRKCD, PRLR, RAPGEF3, RARRES2, RICTOR, RIMS2, RNF213, RPH3AL, RPS6, RPS6KB1, SAMD4A, SELENOT, SENP1, SERTAD1, SGMS1, SGPP2, SH2B1, SLC2A2, SLC2A4, SLC30A8, SLC9B2, SNAP25, SOX4, SOX9, SPOP, SSTR5, STAT5A, STAT5B, STXBP3, SYTL1, SYTL4, TCF7L2, TCIRG1, TFAM, TGFBI, TRH, UCN3, UNC13A, WFS1

Column: 41586_2019_1231_MOESM3_ESM.xlsx-Supplementary_Table_9-Unnamed_12
Caption: Study participants (**Supplementary Table 1**)  This file contains Supplementary Tables 1, 4, 5-7, 9 and 18
Genes (50): ABCC8, ACE, AKAP5, ALDH1B1, ALOX15, AQP7, ARFGEF3, ATF4, ATXN2, C1QTNF5, CCDC80, CEACAM1, CEBPB, DPP4, GHRL, GJD2, GNAO1, GRB10, HADH, HPRT1, IGFBP3, IGFBP4, IGFBP5, IL6R, INS, INSR, IRS2, KCNB1, KCNJ11, LEP, LEPR, LYZ, MAPK13, MAPK8, MAPK9, NR2F2, OPRM1, PDE3B, PGR, PIK3CB, PTEN, RPL13A, SIRT1, SLC2A4, SLC30A8, SLC8A1, SSTR5, SYTL4, THRA, TLR2

Column: 41586_2019_1231_MOESM3_ESM.xlsx-Supplementary_Table_9-Unnamed_13
Caption: Study participants (**Supplementary Table 1**)  This file contains Supplementary Tables 1, 4, 5-7, 9 and 18
Genes (320): ABHD5, ACTB, ADCY3, ADCYAP1R1, ADIPOR2, AFAP1L2, AGAP1, AGO2, AHSG, AKAP5, AKT2, ANK2, ANKS1B, AP4E1, APBB2, APOA2, APOE, APOM, ARRDC3, AZIN2, BACH2, BAD, BAG3, BAIAP2, BCAT2, BMAL1, C1QTNF5, C1orf174, C3, CACNA1B, CACNA1C, CACNA1D, CASKIN1, CASKIN2, CBL, CBX6, CCDC80, CCL26, CD38, CDK4, CDKAL1, CDKN1A, CEBPA, CEBPB, CEL, CERS6, CERT1, CHN1, CHRM3, CLDN19, CLOCK, CNR1, COL1A1, COL5A3, CPE, CRBN, CRTC2, CRTC3, CSF2, CXCL14, CYB5R4, CYBA, CYP19A1, CYP27A1, DAAM2, DIXDC1, DMAP1, DNAJB9, DNASE1L2, DOK1, DPM3, DRAXIN, E2F1, EIF2AK3, EIF2S1, ELOVL6, EMX1, EOGT, EPGN, ERCC1, ERLIN2, EXTL3, FABP1, FABP4, FABP5, FASN, FFAR1, FFAR2, FGF23, FOXA1, FOXA2, FOXI2, FOXO1, FOXO3, FOXO4, FOXO6, FPR1, FTO, G0S2, GAB1, GATM, GCG, GCGR, GCK, GCKR, GHR, GIPR, GKN1, GLIS3, GLO1, GLP1R, GLUD1, GNAS, GOLGA7, GPAM, GPD2, GPR39, GPR68, GPRC6A, GPX1, GSK3B, GYS2, HDAC3, HELZ2, HIF1AN, HMGA1, HMGN3, HNF1A, HNF4A, HRH1, HSD11B1, HSPA5, HSPB3, HTR2C, HUWE1, IGF1, IL10, ILDR2, INPP5K, INS, INSL5, IP6K1, IRS1, IRS2, ITPRID2, IVL, KBTBD2, KCNA3, KCNJ11, KIAA1143, KIF5B, KISS1R, KL, KLB, KLF9, KRT9, LCAT, LCLAT1, LDLR, LEP, LEPR, LIPE, LMNA, LPCAT3, LRP1, LRP5, LUM, LYPD6B, LYZ, MACROD2, MADD, MAFA, MAG, MAPK8, MAPK9, MARK2, MARK3, MARK4, MBD5, MCHR1, MET, MGAM, MGAT4A, MGLL, MOGAT2, MSTN, MTSS2, MYD88, MYF5, NAAA, NCOA3, NCOR2, NEGR1, NFE2L1, NHERF4, NOS3, NPY2R, NPY4R, NR1H4, NR2C2, OMA1, ONECUT1, OPA1, P2RY14, PANX3, PASK, PAX6, PCDH18, PCGF2, PCSK1, PCSK2, PDE10A, PDPK1, PDX1, PEDS1, PELI1, PFKM, PIK3R1, PIK3R2, PITPNA, PLA2G1B, PLCB2, PLS3, PNLIP, PNPLA2, POP4, PPARG, PPARGC1A, PPBP, PRKAA2, PRKAB1, PRKACA, PRKAR2B, PRKDC, PROM2, PTEN, PTPN1, PTPN11, PTPN2, PTTG1, RAB3IP, RALGAPB, RAPGEF3, RASGRF1, RBM4, RICTOR, RIMS2, RLN3, RPS6, RPS6KB1, RPTOR, RSPO1, SAMD4A, SCD, SCX, SDC3, SEC61A1, SELENOT, SENP1, SERP1, SERTAD2, SGMS1, SGPP2, SH2B1, SH2B2, SIDT2, SIK1, SIK3, SIRT1, SIRT6, SLC13A5, SLC16A1, SLC19A2, SLC25A13, SLC2A2, SLC2A4, SLC30A8, SLC5A1, SLC5A2, SLC6A19, SLC9B2, SLURP1, SOX4, SPMIP9, SPP1, SRA1, SSTR5, STEAP4, STX16, STX19, STXBP5L, TBC1D4, TCF7L2, TCIRG1, TFEC, TGFB1, TGM2, THBS1, THPO, TLR2, TLR4, TMC6, TMEM106B, TMEM119, TNF, TNFRSF1A, TNFRSF1B, TRAM2, TRH, TRIM37, TSC2, TTLL10, UCN3, UCP2, USH1C, VGF, VTI1A, WFS1, YME1L1, ZBTB20

Column: 41586_2019_1231_MOESM3_ESM.xlsx-Supplementary_Table_9-Unnamed_14
Caption: Study participants (**Supplementary Table 1**)  This file contains Supplementary Tables 1, 4, 5-7, 9 and 18
Genes (214): ACACA, ACACB, ACTB, ADCYAP1, ADCYAP1R1, ADIPOQ, ADIPOR1, ADIPOR2, ADRA1B, ADRB2, AGAP2, AGO2, AGPAT2, AKT1, AKT2, AKT3, ALMS1, ALX3, ANGPTL6, ANKRD26, ANXA1, AOC1, APOB, APOE, APPL1, AQP7, AR, ARFGEF3, ASIP, ATF4, ATXN2, BAD, BAIAP2L1, BBS4, BDNF, BLVRA, BRD2, BRS3, BSCL2, BSX, C1QTNF1, C5AR2, CARTPT, CAV1, CCAR2, CDKN1B, CEACAM1, CEBPB, CHAT, CIDEC, CLOCK, COL1A1, CPE, CPT1C, CREBBP, CRH, CRTC1, CTF1, CYP19A1, DBH, DNAJC3, DPP4, ENHO, FABP2, FABP5, FAM3B, FASN, FBF1, FFAR2, FFAR3, FFAR4, FGF21, FITM2, FOXA2, FOXO1, FSTL3, GAST, GCK, GCKR, GHR, GHRHR, GHRL, GLIS3, GNAO1, GNAS, GNG7, GPBAR1, GPR26, GSK3B, GUCY2C, HADH, HADHA, HDC, HINT2, HRH3, HTR2C, IAPP, IDE, IGF1, IGFBP3, IGFBP4, IGFBP5, IL1R1, INS, INSR, INSRR, IRS1, IRS2, IRS4, KBTBD2, KCNB1, KCNJ11, KDM3A, KMT2B, LCMT1, LDLR, LEP, LEPR, LGALS12, LIPA, LIPE, LMNA, LPIN1, MAPK13, MC3R, MC4R, MED13, MEN1, MLXIPL, MOGAT1, NEIL1, NMU, NOS1, NOS3, NPBWR1, NPY1R, NPY5R, NR2F2, NTRK2, OCA2, OPRM1, OSMR, PCBD1, PCSK2, PDE3B, PDHA1, PDK4, PDPK1, PGR, PIK3C2G, PIK3CA, PIK3CB, PIKFYVE, PLAAT3, PLIN1, PMCH, POMC, PPARA, PPARG, PPP1R3C, PRDM16, PRDX3, PRKAA2, PRKAB2, PRKCI, PRLH, PRLHR, PRLR, PROX1, PRXL2A, PTEN, PTGS2, PTPN11, PYY, RETN, RICTOR, ROCK1, RPS6KA3, SERPINE1, SIK1, SIK2, SIM1, SIRT3, SLC27A5, SLC2A4, SLC2A8, SLC2A9, SLC32A1, SLC5A10, SNAP25, SOCS2, SST, SSTR5, STAT3, STAT5A, STAT5B, STX4, TBC1D1, TCF7L2, TERF2IP, THRA, TLR5, TMEM163, TNKS, TP53INP1, TRARG1, TSC2, TSC22D3, TUB, TYK2, WDR13, WDTC1, WRN, ZEB1

Column: 41586_2019_1231_MOESM3_ESM.xlsx-Supplementary_Table_9-Unnamed_15
Caption: Study participants (**Supplementary Table 1**)  This file contains Supplementary Tables 1, 4, 5-7, 9 and 18
Genes (20): ANKRD20A1, AP3S2, CAMK1D, CCNE2, CDKN2A, CWF19L1, CYP26C1, DCLRE1A, HHEX, HLA-A, HMG20A, ID4, IGF2BP2, JAZF1, NCR3LG1, NUDT5, RCCD1, TCF7L2, TP53INP1, WFS1
